Gene lists read by software from the paper's tables and supplementary files (Rummagene). Names were converted to human gene symbols, whatever the organism studied; row order is not kept.

Genes (47): SRSF1 CDC73 POLR2L ARFGEF2 SMC4 SETD3 PABPC4 VAPA MICALL1 THUMPD1 GLUD1 CDC42 LYZ CBX3 PDCD4 SAFB FMOD PSMA3 TM9SF3 CEMIP SMARCA1 PDIA4 ATP6AP1 DST CPNE1 L1CAM FSTL1 CRYAB KRT2 ANP32E RBKS GALM VRK1 KIF23 IDE GDF15 AP2B1 AZGP1 DYNLL1 FKBP11 CLTC CCDC80 SEPHS1 SLC12A7 POMP TPSAB1 SF1
Column: media-1.pdf-4-Unnamed_0

Genes (40): SRSF1 NCSTN MYO1B CKMT1A SAFB FASN ATP6AP1 RRP12 RBM42 IDE YWHAZ RBBP4 TM9SF3 DYNLL2 NUP88 HSPA8 GALNT2 ACO2 HSPD1 CDC42 MYOF PSMA3 KRT2 NIPSNAP3A CDC73 ATP5F1A RSL1D1 PDCD4 TMED7 TP53RK SORD ETF1 DLAT IMPDH2 KPNA3 NTPCR LAMA4 TIMM9 KPNB1 CCDC80
Column: media-1.pdf-5-Unnamed_0

Genes (29): MB PTMA PRELP PLCB3 POMP PLG STK4 CHAD PDIA4 VRK1 MCTS1 NDRG2 CCN1 ATG3 ECHDC1 RPS15 DST RBKS SNRPG FGB ANP32E PLAU LSM7 CTPS2 SYPL1 ARL6IP5 XPO7 LYZ THUMPD1
Column: media-1.pdf-5-Unnamed_1

Paper: PMC11257428
